Paper: PMC12093848
Source: Rummagene, which extracts columns of genes from supplementary tables. Genes are given as human symbols even where the study used another organism, and not in the table's order.

Column: 40246_2025_Article_773.nxml-Table_2-P-value
Genes (5): JHY, SYCP2L, EIF4EBP1, PRIM1, FANCI

Column: 40246_2025_773_MOESM2_ESM.xlsx-suppl_table2-Unnamed_10
Genes (9): NID2, PSME4, ZNF664-RFLNA, TMEM18, FTO, GIPR, ITIH4, MARCHF4, BDNF
